Source: Rummagene, which extracts columns of genes from supplementary tables. Genes are given as human symbols even where the study used another organism, and not in the table's order.

Genes (16): ABCB1 ABCB4 AKR1C3 ANXA1 CDH11 CDH7 CYP1B1 FLRT3 GCLC GSTO1 GSTO2 LAYN LGI1 MT2A PARP9 TMPRSS15
Column: 1757-2215-5-40.nxml--Gene_designation; 1757-2215-5-40.nxml--Gene
Caption: change as determined by QPCR. When the ANOVA showed a significant difference (p ≤ 0.0**5**)  Tukey’s post hoc test for significant difference among the resistant cell linesABCB1ANXA1FLRT3GSTO1LAYNMT2APRSS7AKR1C3CDH7CDH11PARP9GCLCGSTO2CYP1B1LGI1ABCB4

Paper: PMC3541348
